Paper: PMC3192305
Source: Rummagene, which extracts columns of genes from supplementary tables. Genes are given as human symbols even where the study used another organism, and not in the table's order.

Column: v1.xml-Table_3-Unnamed_1
Genes (9): ENTPD5, ENTPD4, PSME3, CANT1, PSME2, ENTPD3, ADRM1, ENTPD6, PSME1
